Paper: PMC8564639
Gene lists read by software from the paper's tables and supplementary files (Rummagene). Names were converted to human gene symbols, whatever the organism studied; row order is not kept.

Column: MOL2-15-2841-s004.xls-SRCC_PCCNOS_overall-Publication
Caption: and obtained with different technical approaches (four targeted sequencing; four WES, two WGS) (Data **S1**)  Data S1. Full data on gene mutation frequencies obtained from the selected studies (sheet 1), reporting all mutated genes found for DGC cases (sheet 2), IGC cases (sheet 3) and SRCC/PCC‐NOS (sheet 4)  Click here for additional data file
Genes (48): APC, APOB, ARID1A, ATM, BRAF, BRCA1, BRCA2, CDH1, CDKN2A, CREBBP, CTNNB1, EGFR, ERBB3, ERBB4, EZH2, GLI1, GNAS, HDAC9, IGF1R, JAK3, KDR, KIT, KMT2C, KRAS, MAP2K4, MET, MLH1, MSH6, PDGFRA, PDGFRB, PIK3CA, POLQ, PTCH1, PTEN, RHOA, RPL5, SETBP1, SETD2, SHH, SMAD4, SOX9, SPTA1, SPTAN1, TAF1, TNFAIP3, TP53, VHL, ZFHX3
